Paper: PMC4211697
Gene lists read by software from the paper's tables and supplementary files (Rummagene). Names were converted to human gene symbols, whatever the organism studied; row order is not kept.

Column: pone.0110967.pdf-10-family
Genes (18): EIF4EBP1 G6PC1 TSC2 ATF2 EIF4B AKT1 CDK4 CDC37 BRCA1 YWHAE EIF4E EGFR MTOR CCND2 CCNE1 MLST8 STK11 FGFR2

Column: pone.0110967.pdf-11-family
Genes (14): MYB MYC JAK2 GNG13 INSR GYS1 IKBKB GNB1 ARHGEF7 KRAS HSP90AA1 MAP2K1 GNB5 GRB2
